Paper: PMC9664671
Gene lists read by software from the paper's tables and supplementary files (Rummagene). Names were converted to human gene symbols, whatever the organism studied; row order is not kept.

Column: 12935_2022_Article_2767.nxml--Binding_partners
Caption: The binding partners of HOXA9 were also summarized in this review (Table **1**)  Summary of HOXA9 binding partners and its mechanismsPBX3MEIS1JMJD1CPRMT5Smad4G9aEIF4EC/EBPα, Creb1, Stat5
Genes (5): EIF4E, JMJD1C, MEIS1, PBX3, PRMT5
